Paper: PMC4454451
Source: Rummagene, which extracts columns of genes from supplementary tables. Genes are given as human symbols even where the study used another organism, and not in the table's order.

Column: v1.xml-Table_2-SPECIFICITY
Genes (9): CCR7, CD14, CD4, CD40LG, CD8A, CXCR5, IL2, IL4, NCAM1
